Gene lists read by software from the paper's tables and supplementary files (Rummagene). Names were converted to human gene symbols, whatever the organism studied; row order is not kept.

Genes (9): GAPDH, CD274, LXN, IL2, PDCD1LG2, IL6, IL10, CD163, CD44
Column: 41420_2022_1227_MOESM4_ESM.docx-0-For_qPCR
Caption: Supplementary Table S2

Paper: PMC9630456
